Paper: PMC11961635
Gene lists read by software from the paper's tables and supplementary files (Rummagene). Names were converted to human gene symbols, whatever the organism studied; row order is not kept.

Column: 41598_2025_89125_MOESM1_ESM.docx-1-Primer_name
Genes (5): GAPDH, RBM17, GJC2, AKT3, HMGCL
